Paper: PMC10698156
Source: Rummagene, which extracts columns of genes from supplementary tables. Genes are given as human symbols even where the study used another organism, and not in the table's order.

Column: 41467_2023_43471_MOESM4_ESM.xlsx-Fig_1-Unnamed_15
Caption: rM, caudal midbrain: cM, caudal neural progenitor: CNP. Source data are provided as a **Source Data**  Source Data
Genes (27): BAHCC1, C3orf52, CHL1, CYP26A1, FGFR2, GBX2, GCSAM, GPC3, HEPH, HES7, HOXB3, HOXB6, HOXB7, HOXB8, HOXC6, LIX1, MIXL1, NCAM1, PKIB, RGMA, SPON1, TGFA, TIAM2, TLE1, TLE4, ZNF37A, ZNF423

Column: 41467_2023_43471_MOESM4_ESM.xlsx-Fig_1-Unnamed_18
Caption: rM, caudal midbrain: cM, caudal neural progenitor: CNP. Source data are provided as a **Source Data**  Source Data
Genes (27): ADAMTS15, ALDH1B1, CDH7, CDON, CLU, DHRS3, ETV4, FNDC5, GMPR, IGFBP5, LRIG1, LRRC8C, MXRA8, NUAK2, PCSK5, POU3F2, PPP1R14C, RASGEF1B, SCG3, SLC15A3, SLC8A3, THBS2, TMEM100, TMEM132B, TNFAIP2, UNC5D, ZIC1

Column: 41467_2023_43471_MOESM4_ESM.xlsx-Supp_Fig_2-Unnamed_36
Caption: rM, caudal midbrain: cM, caudal neural progenitor: CNP. Source data are provided as a **Source Data**  Source Data
Genes (5): CDH1, FOXD3, NANOG, POU5F1, SOX2

Column: 41467_2023_43471_MOESM4_ESM.xlsx-Supp_Fig_8-Unnamed_0; 41467_2023_43471_MOESM4_ESM.xlsx-Supp_Fig_8-Unnamed_17
Caption: rM, caudal midbrain: cM, caudal neural progenitor: CNP. Source data are provided as a **Source Data**  Source Data
Genes (21): HOXA1, HOXA10, HOXA11, HOXA13, HOXA2, HOXA3, HOXA4, HOXA5, HOXA6, HOXA7, HOXA9, HOXB1, HOXB13, HOXB2, HOXB3, HOXB4, HOXB5, HOXB6, HOXB7, HOXB8, HOXB9
